Paper: PMC4492820
Source: Rummagene, which extracts columns of genes from supplementary tables. Genes are given as human symbols even where the study used another organism, and not in the table's order.

Column: emmm0007-0608-sd2.xlsx-MPNST-NF1-001_SNV-Gene
Genes (30): DIO2, ESRP1, LRRK2, SETD2, GSTT1, ZNF638, BLTP1, ITK, WRAP53, CERK, MATK, SLC16A10, GGA3, PEX5, ITGA2, ZBTB5, IGF2BP1, NLRC5, CCDC40, ATG13, RYR2, TRIM71, NFATC3, PDCD6, MET, TLK1, MAPK4, NUP43, DDX60L, TMEM127

Column: emmm0007-0608-sd2.xlsx-MPNST-NF1-002_SNV-Gene
Genes (21): GINM1, MMP7, MPZL2, TRPM2, ASPH, RGS6, FBXW12, BRWD3, NKAIN2, KBTBD12, CREBBP, CPS1, STON1, ANKRD10, DHPS, IFT122, EHHADH, SORL1, CARD11, ZNF202, TAS1R2

Column: emmm0007-0608-sd2.xlsx-MPNST-SP-001_SNV-Gene
Genes (652): SLCO4C1, WDFY3, TMEM259, ZNF536, EXOC7, MON1A, TSHZ3, SLC4A11, DNAAF5, INO80E, KCNG1, FHIP1A, FBN3, TMEM132B, FAM170A, TRANK1, DNAH6, DNTTIP2, FARS2, GALNT1, MICAL3, AGBL2, SSUH2, RASGRF1, COL7A1, FAM76B, ADCY9, HERC4, FER1L5, MAP4K4, SRRM2, PAQR7, PLEKHA7, DMRT3, MCOLN1, NAV2, ESPNL, DOP1A, SAXO2, ZDHHC23, PEG3, ATP1A3, WASF2, COL1A1, SFT2D1, STK31, LTBP1, RNF20, PSMA8, SP9, MYH1, RBM42, ADM2, CYP2C9, MC2R, NHERF2, SP6, LRFN3, SMAD3, DRC2, TMEM37, VSTM2A, PGM1, CPT1C, COBLL1, PDZD7, USH2A, TEX55, AKAP12, TANC2, ADNP2, PCDHA13, CABIN1, PIWIL3, IQSEC3, GP6, GDI2, ABCA13, CHTOP, MROH2B, CYRIA, CDC42BPG, BTAF1, VIT, GPLD1, ADGRF4, BEAN1, ZNF274, SLC38A5, SLC9C1, UPF2, SPG11, BAAT, ZNF90, POM121, FBXO5, ZDBF2, OR13F1, MAS1, FSCN3, COL11A2, CHRNA2, ZNF454, ZNF251, LIMD1, MCHR2, EVPL, ATP6V1B1, SEMA6A, IKZF3, PKHD1L1, GABRE, RBFOX3, KIAA1217, ALMS1, ADAMTSL2, HECW2, CHODL, USP6NL, COL9A2, SYT17, ATP13A1, PLCZ1, EPB41L5, VIM, CHST9, OR2H1, LRRN1, TRIML1, ELF2, KCNK5, MSR1, NRIP1, PLA2G3, MUC16, NGEF, CWH43, LRRIQ3, EHD4, CSMD2, NFKBIE, DMXL2, TMTC3, LRRC1, CLASP1, NR2E3, MYO18B, NAGPA, FERMT1, CAPN1, KCNA3, PYGB, RPRD2, SEMG1, NAALADL2, ZNF592, AGTPBP1, PTPN5, E2F2, ADCY1, KDM6B, TIGD3, CCBE1, GIMAP2, TMEM114, C1QL1, THSD7B, POPDC3, MCF2, ADAMDEC1, BICD1, KRTAP9-1, GAS6, DCDC1, MED23, GALNT14, C10orf53, NTRK1, SORCS2, IGFN1, RAPGEF5, THADA, OGFOD3, WDR25, TAS2R8, TMEM225, TTC28, SH3TC2, ADAMTS10, KCNB2, FCRL5, ARMC5, LIPN, DNAH10, SPINT2, SYNDIG1, PTGIS, CACNG6, MRPL46, CTSE, CNGA3, CCDC28A, MINDY1, NEB, ROS1, SEZ6L, ARHGAP29, STC2, CMYA5, PTPRN2, NLRP7, ADRA2B, CNTN1, TRIM46, TINAG, CPS1, OCSTAMP, TARBP1, OR2A14, GPR152, DNAH5, COL28A1, SPAG11B, CPZ, PTGER3, DDX60, DLG5, SH3BGRL, INPP5D, PREX2, NGFR, PLEKHD1, C10orf71, RBBP6, ANXA9, PRKG2, IRGC, RELB, DLGAP3, ACTC1, PLEC, OR5M8, NSUN2, SLC6A3, NSMAF, ARAP3, MSL3, AGTR2, OSMR, SET, FAM178B, CDH23, UHRF2, RPTN, PCDHGA1, ADARB1, CLIP1, COL5A2, ANKAR, OR51E2, CELSR1, FASN, DNAH17, GPR148, SOBP, TAFA1, FANCI, SAMD3, NLRP9, FSIP2, ZW10, ABLIM3, TSPAN14, IQSEC1, WIZ, TAFA2, ZNF534, HPN, HABP2, SETBP1, KCTD14, NACA2, FREM3, PYGL, TOX3, PRDM16, HADHB, UGT1A1, CRYAA, CYLC2, RASIP1, TLK1, AGAP2, INPP5J, EGF, YLPM1, PCDHB7, MYL3, IFNAR2, MYO7A, PRAF2, ZBTB38, SRP72, SCN10A, DBX1, MYO15B, TNFRSF6B, OPRK1, TENM4, FRMD1, SPTAN1, CASS4, EPHB6, JAK1, HAPLN1, RXFP3, NLRP4, SIGLEC1, TPO, RTN4, GRIA2, PTPRS, LIPI, PPDPFL, TNFRSF21, ZNF630, CA10, ZNF394, COL3A1, OLFML2A, SDR16C5, DSCAM, EYA2, LILRB4, BPIFB6, KHDC1L, OMA1, SLC26A4, SCN1A, B3GNT8, DNAH14, CCDC54, FREM1, ZNF816, RGS6, RBL1, SCN11A, ADAMTS2, ZNF516, LAMA3, C8orf34, FBXO40, PLCB1, DDX5, LYPD3, ADGRV1, DOT1L, C10orf120, TP73, NR4A2, EZH1, CCND3, GRXCR1, PLAA, CDR2L, SWT1, S100A10, RIPOR3, CAPN12, CASK, SESN2, PXDNL, BMP10, SEMG2, STAB1, NCOR1, KCNB1, AKAP13, SORCS3, PINLYP, DGKE, MARK2, ADCY10, CNTNAP5, MLLT6, ZSCAN20, GCNT1, SSB, MALRD1, LACTB, CARD6, GPR171, TACR3, PSD4, SCAF1, ZNF667, GAP43, A4GNT, MYO16, A2ML1, ZBTB22, ZNF484, CLEC3A, CACNA1G, VIRMA, UCN3, SIAH3, C20orf173, PIK3R2, XIAP, PCLO, ZSWIM2, IL1RAP, ARID1B, LMLN, OR51S1, EBF1, SEC62, OR4P4, SALL1, GRM8, ACOT11, TFCP2L1, OR13C4, ACTR6, CACNA2D4, FAT4, NPY5R, PAFAH2, SESTD1, DDX21, USP26, CALML5, RFX1, ZNF676, AKR7L, FAT3, SPATA31F1, HTT, PAPOLB, CCDC88B, NAA30, OTOS, DHCR7, GPR4, CSMD3, UNC13D, MARCHF2, NLRP11, HUWE1, DENND4B, OBSCN, ACOXL, REV3L, ZNF419, BCAM, SDR42E1, DYTN, FBLN2, MID1, MAP3K19, MEDAG, AASS, VANGL1, A4GALT, ZNF429, SLC28A1, FBLN1, DAB1, MAGEC1, EDDM3B, ADCY8, RSL1D1, GPR50, RCN3, COL12A1, LRP1B, P2RX6, ZNF26, RBBP8, TAT, DRC11, ASAP3, PLA2G4D, XKR4, CATSPER1, PRKCD, PHF3, SF3B1, HIVEP3, BRINP2, PIK3CG, TNFRSF25, TP53, DDO, TACC2, CTLA4, NRN1L, SLC26A5, PROC, FBXO42, VPS13C, SLC6A6, CEP295, PARD3B, MYPN, ABAT, OR2B6, CACTIN, DUOX1, ZEB1, TLR4, TTBK1, LIMK2, LYZL4, PRKAA2, DRD5, DOCK11, C1orf159, RNF123, RNASEL, ZNF333, SAMSN1, BOD1L1, KCNT1, CDH6, ACSL3, SLC22A23, NPAS4, CACNA1A, SPHKAP, TEK, FYB1, XK, GABRG1, CYP4F3, CCDC88C, ATP1A1, SLCO1A2, ACBD4, SH2D6, FLNC, STK3, ACER1, MYH8, KCNK2, CAVIN2, CTPS2, PFKFB1, SPTBN4, GALNT16, JAK3, KNSTRN, GCN1, SGSM1, C1QA, CELA2A, CSMD1, VWDE, PLAUR, ARHGAP26, MEPE, OR2L13, MZT2B, SLC5A9, ROR1, ADA2, SIGLEC12, TMEM125, GKN1, SYNE1, NPTX2, FLRT2, ZMYM2, NIPSNAP2, PWWP3B, SLFN14, CES4A, OR8K3, EAF1, EPB41L1, POLR1C, PTCHD4, BEST1, ZNF462, SPATA31E1, SLCO5A1, OR9G4, POGZ, KLK4, OAZ1, NEXMIF, SPTLC3, C7, ITGAM, COL6A5, WDR37, FPR1, SP7, TTN, IL16, TTLL10, SSC4D, SART1, ZNF652, ACMSD, HAVCR2, BSN, CR2, EPAS1, ADAMTS6, RRAGC, UTRN, LZTR1, PLSCR5, PREX1, NPHS1, ANHX, PCDHGB2, PHF8, ST6GAL2, PDLIM2, AKNAD1, PRPF38B, NLRP5, GIMAP8, AGBL4, DPYSL5, TDRD5, ZNF585A, NF1, EPB41L2, STX19, ZNF79, PMEPA1, ITGAV, TRAT1, HGF, THNSL2, XPO1, ANK2, HDGFL2, ZNF263, IKZF1, PTPRD, MIER1, SLC15A2, TEKTIP1, ATP9A, TADA2A, RHBDF2, DNAH7

Column: emmm0007-0608-sd2.xlsx-MPNST-SP-001_INDELS-Gene
Genes (9): VPS13D, SLC12A4, FGD3, ALX4, LYST, WWC2, CENPM, BRWD1, ENDOV

Column: emmm0007-0608-sd2.xlsx-MPNST-SP-002_SNV-Gene
Genes (522): SEMA3D, GABRA3, NAALADL1, VWF, TAF1, CD5, NECTIN1, CTNNB1, MGA, MEIS3, SYCP2L, GPR34, SCML2, WSCD2, RNF213, CHRNA9, DNAH5, SAP130, BRINP1, TENM1, SETD2, DSC3, MASP1, SLC2A5, SH3RF2, ZBTB5, DENND4C, TNNT1, ZNF891, GPR152, CD320, ADAMTS18, SCN2A, PIWIL1, LRCH2, EPN3, DIAPH2, GBE1, TRIM11, RAD51AP2, KCNK5, CSMD1, METTL4, EHMT2, OR5L2, CATSPERT, PCLO, POPDC3, OTOG, SCN9A, TECPR2, INKA2, ASXL3, PPFIBP2, TBC1D2, CNTNAP4, ADGRD1, RBM20, PDZD2, EIF1AX, VSIG10, CNTN1, MYOM1, COL22A1, IRF2BPL, TP63, FGL2, STPG2, KIF26B, TMEM225, ZNF671, RASGRP2, NBR1, EPG5, CPXM1, C11orf96, SLC40A1, VIM, BMPR2, SPAG1, HAPLN3, ITGA4, ZNF26, ABLIM3, C5orf47, SOFU1, UNC13C, LOXHD1, SLC38A4, CNOT6, BMP7, NUP210L, OR51G2, ABCB5, VPS13C, ZNF700, SH3BP4, MEGF8, ODAD2, ZPBP2, CDC14A, HSD11B2, SCARF1, KNDC1, PATL1, LAMP2, PCK1, IL16, PARD3B, PCED1A, GARIN5B, ALOXE3, CUL4B, NFASC, TREML4, PCDHAC1, GABRE, PCDHA10, RTL3, MRGPRD, ZNF541, KLHL25, PIP5K1C, C22orf31, IARS2, ADAM19, OR10A3, PID1, IRF6, TMPRSS11D, MAGEC1, GORASP2, EPHB6, POLQ, FREM1, DCAF13, CSF3R, PCDHB7, OR52N5, GPR183, KCNQ5, FGFR4, EML3, NLRC3, POLE, ARHGAP9, YLPM1, KCNB2, NAP1L2, DCAF6, DTX1, L3MBTL1, ELL3, TRIM28, LRGUK, PCDHB12, ISLR, ADH1B, MED28, CABS1, CFAP45, DNAH7, SERPINB3, SPAG17, BRME1, C1orf226, AFAP1L2, HS3ST2, PDZRN4, VPS13D, RAET1G, ZFHX4, MTOR, KMT2B, ADGRV1, ADAM18, ADGRG4, ARPP21, RBM46, GBGT1, ARHGEF4, PROM2, CYP4A22, PTPRN, MYCN, ZNF649, CBX6, AGBL3, PPP6C, TANC2, F8, CDH7, BCOR, AMOT, HELB, ZNF879, AHCY, CAPZA1, MYBPC1, DNAH3, PILRA, AMACR, DOCK4, RNF44, POFUT2, EFHC2, HLA-DQB1, CNTN5, SPTA1, NOTCH3, SWI5, TLL1, CDSN, NRAS, RGS7, MRGPRF, NOS1AP, PNMA3, CACNG3, SCN10A, EPHA10, PLXNB3, MAGEB5, CAMK2G, ATP5MG, OVGP1, TTC28, CDK13, MDN1, MTM1, NXPE1, EPHA6, CTSW, MYOF, LMTK2, TMEM132C, MROH2B, KIAA1958, ZNF443, RAPGEF5, APOBR, GRM3, HAS3, CAMKK1, LRRC74A, PKHD1L1, OR10A4, LRTM1, PRDM11, SHOC1, BRWD3, ENPP5, BSN, PDLIM1, FCRL3, SPATA21, LYZL4, KDM6B, RERE, C7, CHRNA7, NCOR1, FAT3, NOXA1, CNDP1, CARD11, RBMXL3, RALGAPA2, CCNB1IP1, GATM, NCOA6, ZNF215, GH1, CADPS2, NXPE2, HMCN1, HDAC1, IGBP1, RAB3IP, ZNF75A, GAS2L2, MTCL2, LAMA3, BBS12, OR51Q1, SAGE1, KRT15, APBA1, MUC12, ZNF430, HSPA4, RAB3GAP1, NEBL, ZNF460, AFF2, PHACTR4, PLCZ1, TRIML2, TJP1, SLC4A1, DSC2, PLCH1, PUM1, ZNF623, TDRD6, ZNF182, MAP3K9, NAV2, STX11, TCF7L2, ZAN, TOP1MT, AMBN, CCDC54, ZNF638, AGRN, KIF13B, ATXN7L1, RAI2, BNC2, CFAP210, ZNF469, FNDC8, ADAM29, FAM131B, NR1D2, GEMIN4, DCLK3, PCDHA2, ARIH2, OR51F1, CREB3L2, NWD1, TOR1A, CCDC146, MAGEE2, LMO7, IL20RA, PLCG2, NDST4, OSMR, KCND3, PRDM16, OR51E2, ANP32B, MRPL58, CALML3, SCML4, HTR1E, OR52W1, EML6, GNAS, FMN2, MCHR2, TRIM29, OR2B11, TRIM60, AR, CYB5D2, SYTL2, WARS1, ATG9A, VWC2L, CLCN7, PLB1, GALNTL6, CDH8, ZNF442, ANK1, ZNF534, TTN, KIAA1210, RSL1D1, COL12A1, ATP13A5, ZNF274, MKX, CAMK4, SLC16A9, PTPRB, OR1L6, ZNF454, GCNT1, DIP2A, CDC42BPB, KDM7A, PLEKHA7, ALG12, UNK, VEPH1, HHLA1, ADAM28, RP1L1, ASTN1, JAKMIP1, FBN3, TRPC5, C16orf96, DTNA, CA12, ADGRG6, PCDHA7, ROR1, C1orf122, FGD1, STX2, THOC2, TCTN2, PANK2, CSAD, COL15A1, CKAP4, MDC1, CLTC, PXMP4, NEXMIF, OR9A4, HOXA1, TRPC6, ZSWIM2, TBC1D9B, LYN, FNDC1, SI, SEMA3E, TECRL, ABCC12, ROR2, ETV4, AFAP1L1, ADM2, ICAM4, PCF11, UBASH3A, WDFY4, KCNMA1, DLG2, TTF2, SLC71A2, NCR1, ATP8B4, NNT, PEG3, CECR2, MED20, CHRNA4, RPGR, HCFC1, SCN1A, MED13L, ANK3, MYLK, ZNF608, FAT4, CD300LD, ITPRID2, CAMK2B, CC2D1B, GPR32, SLC9C2, SACS, COL6A1, SLC15A5, SLC5A8, TGM1, ZNF831, UNC13A, MXRA5, EFCAB5, DPYSL3, RGL2, ZNF629, NALCN, DISP2, HAP1, ARFGEF1, USP9X, VPS13B, SART3, EDA, ERCC6L, ZNF804B, TIAM2, AKAP6, HS3ST4, ACSS1, STAB2, ZNF835, THSD7B, ZNF382, NKTR, CD1E, AK9, ZNF331, VPS13A, DAG1, HIVEP2, MUC16, MECOM, PRKAG2, KIF4A, OPRK1, GDF2, ARHGEF18, THNSL1, CYSLTR1, ASB15, CBLL1, ZBED5, ZFHX2, ANKUB1, RBM39, ARMCX3, ARHGDIB, SLC31A1, KCNG2, CLEC5A, BTBD8, ZFPM2, SGSM1, FUS, POLR1B

Column: emmm0007-0608-sd2.xlsx-MPNST-SP-002_INDELS-Gene
Genes (5): HACE1, NDUFB9, EPHA1, KCNMB2, PRKACG
